Source: Rummagene, which extracts columns of genes from supplementary tables. Genes are given as human symbols even where the study used another organism, and not in the table's order.

Genes (44): PLPP3, ANKRD33B, SGPP2, KCNH4, ABCG1, DNAH17, COXFA4L3, TNFAIP6, LPCAT1, VEGFA, PNPLA1, SQSTM1, SLC25A13, CD300LD, MFSD2A, LAMB3, TRAF3, RALGDS, SPATC1, SLC9A4, TLCD2, TMEM231, KLHDC8B, AZIN1, CCRL2, GPR84, PLAU, IRAK2, GNPDA1, C3, PTGES, SLC43A3, HTRA3, AGAP3, RHOV, TTPAL, MARCHF3, TBC1D30, SPHK1, NCR3LG1, GPR4, NECTIN2, CLIC4, LIMS1
Column: 12865_2021_Article_428.nxml--Gene
Caption: statistically significant differential expression of 50 genes (FDR-corrected p < 0.05, Fig. 1A, Table **2**)  All statistically significant differentially expressed neutrophil genes comparing T2D (N = 11) vs. healthy (N = 7) subjectsSLC9A4NECTIN2PLPP3C3IRAK2KCNH4C1orf61CCRL2GNPDA1CLIC4GPR84PLAUSLC43A3RHOVSGPP2TNFAIP6C15orf48TLCD2GTSCR1SLC25A13RP11-1193F23.1SPHK1DNAH17SPATC1RALGDSVEGFAHTRA3CTB-114C7.4MFSD2AAGAP3PNPLA1ABCG1PTGESTBC1D30GPR4CD300LDKLHDC8BANKRD33BLPCAT1RP1-239B22.5CTA-126B4.7TRAF3LAMB3TTPALTMEM231AZIN1MARCH3LIMS1NCR3LG1SQSTM1

Paper: PMC8207744
